Paper: PMC12134597
Source: Rummagene, which extracts columns of genes from supplementary tables. Genes are given as human symbols even where the study used another organism, and not in the table's order.

Column: main.nxml-Table_2-Meiosis_genes
Genes (13): ATM, ATR, BMP15, BNC1, BRCA1, BRCA2, CDK1, CDK2, CHEK1, CHEK2, CKS1B, CKS2, CPEB1

Column: main.nxml-Table_2-Maternal_effect_genes
Genes (14): DAZL, DMC1, FBXO43, FIGLA, FOXL2, GDF9, GJA1, GJA4, H2AX, HFM1, HORMAD1, HORMAD2, PLOD1, PSMC3IP

Column: main.nxml-Table_2-Unnamed_2
Genes (14): LHX8, MCM8, MCM9, MEI1, MEIKIN, MEIOB, MOS, MRE11, MSH4, MSH5, NOBOX, NPPC, NPR2, PALB2

Column: main.nxml-Table_2-Unnamed_3; mmc2.pdf-0-Unnamed_0
Genes (12): PATL2, PDE3A, PRDM9, PRKAR2B, PTPA, RAD50, RAD51, REC8, SET, SGO1, SGO2, SMC1A

Column: main.nxml-Table_2-Unnamed_4; mmc2.pdf-0-Unnamed_2
Genes (13): SMC3, SOHLH2, SPATA22, SPO11, STAG1, STAG2, STAG3, SYCE1, SYCP2, SYCP3, TAF4B, TP53, WEE2

Column: main.nxml-Table_2-Unnamed_5; mmc2.pdf-0-Unnamed_3
Genes (14): DNMT1, DPPA3, HSF1, KHDC3L, NLRP2, NLRP5, NLRP7, NPM2, PADI6, TLE6, TRIM28, TUBB8, ZFP36L2, ZFP57
